Paper: PMC9553902
Gene lists read by software from the paper's tables and supplementary files (Rummagene). Names were converted to human gene symbols, whatever the organism studied; row order is not kept.

Column: LSA-2022-01643_TableS1.xlsx-Table_S1A-PRRC2C
Genes (465): ABCF1 ABCF3 ABL2 ACBD5 ACP2 ACVR2B ADAMTS3 ADSS2 AGO1 AGPAT3 AHCYL2 AMMECR1 AMOT ANKRD52 ANKRD9 ANLN AP1S3 AP2A1 AP5B1 AP5S1 APP AQP11 AREL1 ARHGAP11A ARHGDIA ARL2 ASF1B ASPM ATAD2 ATF3 ATF6 ATG14 ATG9A ATP11A ATP7A ATXN7L3 ATXN7L3B AURKB AVL9 B3GALT4 B4GALNT1 B4GALT1 BCL2L12 BCL2L2 BCR BIRC5 BRIP1 BRME1 BTRC BUB1 BZW1 C2orf69 C2orf72 C6orf136 CARD10 CBX4 CBX6 CC2D1B CCDC18 CCND1 CCND3 CCNE1 CCNE2 CCNF CCNYL1 CDC25A CDC45 CDC6 CDCA4 CDCA5 CDK1 CDK17 CDKN2C CDKN2D CDS2 CENPA CENPF CENPI CENPW CEP55 CEP72 CERK CHAF1A CHD7 CHEK1 CHIC1 CHORDC1 CHPT1 CHRM1 CHSY3 CHTF18 CHUK CIT CKAP2L CLCN3 CLCN5 CLDN12 CLIP4 CLSPN CNOT11 CNOT6L CNTNAP1 COL9A1 COX17 CPEB2 CPLX1 CTNNBIP1 CYB561A3 DCP2 DDHD2 DDX60 DENND6A DEPDC1B DIAPH3 DICER1 DIXDC1 DLGAP5 DNA2 DNAJB4 DNAJC5 DNAJC9 DSCC1 DSN1 DSTYK DTL DVL1 DYNC1I1 DYNLL2 E2F1 E2F2 E2F7 EFR3A EGLN3 EIF5B ENTREP1 ENTREP3 ERCC6L ESCO2 ETS1 EXO1 EZH2 FAM111A FANCA FANCB FANCD2 FANCM FASN FBXO10 FBXO43 FBXW7 FEN1 FGD6 FGFR1 FIGNL1 FIRRM FOXD2 FOXK1 FREM2 FURIN G2E3 GABARAPL1 GADD45B GAGE13 GALNT7 GATA6 GCLM GDPD5 GEN1 GFPT1 GINS2 GPR157 GPR27 GPRIN3 GPSM3 GTSE1 GUCD1 H1-2 H2AX HAS2 HELLS HES4 HIPK2 HIVEP1 HJURP HMMR HOXD1 HROB HSPA1A HSPG2 ICMT IGF2R INCENP INIP INTS5 IPPK IQGAP1 JARID2 KATNAL1 KBTBD4 KCNAB1 KCNJ2 KCNK2 KIF11 KIF18B KIF1C KIF21A KIF23 KIF24 KIF3B KIF5B KIFC1 KITLG KLHDC8B KLHL15 KNTC1 LATS1 LIMS1 LIPH LMNB1 LRCH4 LRRK2 LSM11 LURAP1 LYPLA2 LZTS1 MAD2L1 MAFK MAMSTR MAP3K3 MAP4K2 MAPK8 MAPK8IP2 MASTL MATCAP2 MCM10 MCM5 MCU MDN1 MFAP3L MFSD12 MFSD2A MFSD6 MIB1 MICA MICB MMD MORF4L1 MOV10 MREG MRPL20 MTBP MTMR10 MTMR8 MYB MYBL1 N4BP1 NACC2 NAE1 NAV1 NCALD NCAM2 NCAPG NCAPG2 NCAPH NCEH1 NCS1 NDUFAF4 NECAP1 NICOL1 NLRX1 NMD3 NOTCH2 NR5A2 NRBP1 NT5DC3 NUF2 NUP50 NUSAP1 ONECUT2 ORC6 OSGIN1 OSTM1 P2RY1 PAFAH1B2 PAFAH2 PAM PANX1 PARD6G PERP PGM2L1 PHACTR2 PIF1 PIGB PIP4K2C PISD PKD1L1 PKMYT1 PLA2G15 PLBD2 PLEKHB2 PLK4 PLS1 PNPLA6 POLA2 POLD3 POLQ PON2 POPDC1 PPM1D PPM1E PPP1R11 PRIM1 PRIM2 PRKACA PRPSAP1 PRR11 PSAT1 PTPDC1 RAB12 RAD51 RAD54L RAPGEF1 RARS1 RASA2 RASSF5 RASSF8 RBL1 RCE1 RELT REXO1 RGMA RHOU RIF1 RIMKLB RMI1 RNF168 RNF43 RNGTT RPRD1B RRAGD RRM1 RRM2 RTN4 SCOC SEMA3C SEMA6D SESN3 SETD3 SFXN1 SGK3 SGMS2 SHCBP1 SKA1 SLC11A2 SLC15A4 SLC17A5 SLC19A2 SLC20A2 SLC25A22 SLC2A3 SLC33A2 SLC35A4 SLC37A1 SLC37A2 SLC38A7 SLC39A8 SLC3A2 SLC4A4 SLC7A11 SLC7A5 SLC9A1 SLC9A6 SLC9A8 SMC2 SMIM13 SMPD1 SMURF2 SNAI2 SNX16 SOX6 SPAG7 SPARC SPC24 SPC25 SPDL1 SPRED1 SPRY3 SPRYD3 SRXN1 STIL STK35 STX11 SVIP SYNRG SYP TACC1 TAF15 TARBP2 TBC1D13 TCF19 TES TFAP2E TGIF2 THSD1 THUMPD1 TLK1 TMCC2 TMEM109 TMEM143 TMEM160 TMEM198 TMEM245 TMEM47 TMUB1 TNFAIP3 TNFSF9 TONSL TPCN2 TPM3 TPRG1L TRIM36 TTK TUBGCP3 TVP23B UBAC1 UBE2E1 UBE4B UBTD1 UHMK1 UHRF1 UNKL USP25 USP54 VAMP8 VPS4A VPS9D1 VTI1B WDR62 WDR76 WDTC1 WEE1 WIPI2 WWP1 XRCC2 YEATS4 YIF1B YRDC YWHAH ZBED6 ZBTB45 ZDHHC12 ZDHHC14 ZFAND6 ZFP28 ZNF134 ZNF492 ZNF503 ZNF519 ZNF622 ZNF695 ZNF726 ZNF732 ZNF93 ZNRF2 ZWINT

Column: LSA-2022-01643_TableS1.xlsx-Table_S1A-SPRYD3
Genes (316): ACBD5 ACP2 ADAMTS3 AGPAT3 AMMECR1 AMOT ANKRD52 ANKRD9 AP1S3 AP2A1 AP5B1 AP5S1 AQP11 ARHGDIA ARL2 ASF1B ATF3 ATG9A ATP7A ATXN7L3 AURKB B3GALT4 B4GALNT1 B4GALT1 BCL2L12 BCL2L2 BCR BIRC5 BRME1 BUB1 C2orf69 C2orf72 C6orf136 CARD10 CBX4 CC2D1B CCDC18 CCND3 CCNE1 CCNE2 CCNF CCNYL1 CDC25A CDC45 CDCA5 CDK1 CDKN2C CDKN2D CENPA CENPI CENPW CEP55 CEP72 CERK CHPT1 CHRM1 CHTF18 CHUK CIT CLIP4 CNTNAP1 COL9A1 COX17 CPLX1 CTNNBIP1 CYB561A3 DDHD2 DDX60 DEPDC1B DIXDC1 DNA2 DNAJC5 DNAJC9 DSCC1 DSN1 DVL1 DYNC1I1 DYNLL2 E2F1 E2F2 EGLN3 ENTREP1 ENTREP3 ERCC6L ESCO2 FAM111A FANCA FANCB FANCD2 FASN FBXO10 FBXO43 FEN1 FGD6 FGFR1 FIRRM FOXD2 FURIN G2E3 GABARAPL1 GADD45B GAGE13 GATA6 GDPD5 GEN1 GFPT1 GINS2 GPR157 GPR27 GPSM3 GTSE1 GUCD1 H1-2 H2AX HAS2 HES4 HIVEP1 HJURP HMMR HOXD1 HROB HSPA1A HSPG2 ICMT INCENP INIP INTS5 JARID2 KBTBD4 KCNAB1 KCNJ2 KCNK2 KIF18B KIF1C KIF24 KIFC1 KLHDC8B KLHL15 LIMS1 LIPH LRCH4 LRRK2 LSM11 LURAP1 LYPLA2 LZTS1 MAD2L1 MAFK MAMSTR MAP3K3 MAP4K2 MAPK8IP2 MASTL MATCAP2 MCU MFAP3L MFSD12 MFSD2A MFSD6 MICA MICB MMD MREG MRPL20 MTMR10 MTMR8 MYB N4BP1 NAE1 NCALD NCAM2 NCAPH NCEH1 NCS1 NDUFAF4 NECAP1 NICOL1 NLRX1 NMD3 NOTCH2 NR5A2 NRBP1 ORC6 OSGIN1 P2RY1 PAFAH2 PAM PANX1 PARD6G PERP PGM2L1 PIF1 PIGB PIP4K2C PISD PKD1L1 PKMYT1 PLA2G15 PLS1 PNPLA6 POLA2 POLQ POPDC1 PPM1E PRIM1 PRIM2 PRKACA PRPSAP1 PRR11 RAB12 RAD51 RAD54L RAPGEF1 RASA2 RASSF5 RASSF8 RBL1 RCE1 RELT REXO1 RGMA RHOU RIMKLB RNF43 RNGTT RPRD1B RRAGD SEMA3C SEMA6D SETD3 SGK3 SGMS2 SHCBP1 SKA1 SLC11A2 SLC17A5 SLC25A22 SLC2A3 SLC33A2 SLC35A4 SLC37A1 SLC37A2 SLC39A8 SLC3A2 SLC4A4 SLC9A6 SLC9A8 SMC2 SMIM13 SMURF2 SNAI2 SNX16 SPAG7 SPC24 SPC25 SPRY3 SRXN1 STK35 STX11 SVIP SYP TARBP2 TBC1D13 TCF19 TES TFAP2E TGIF2 THSD1 TMCC2 TMEM109 TMEM143 TMEM160 TMEM198 TMEM47 TMUB1 TNFAIP3 TNFSF9 TONSL TPCN2 TPRG1L TRIM36 TTK TUBGCP3 UBAC1 UBE2E1 UBE4B UBTD1 UNKL VAMP8 VPS4A VPS9D1 VTI1B WDR62 WDR76 WDTC1 XRCC2 YEATS4 YIF1B YRDC YWHAH ZBTB45 ZDHHC12 ZDHHC14 ZFAND6 ZFP28 ZNF134 ZNF492 ZNF503 ZNF519 ZNF622 ZNF695 ZNF726 ZNF732 ZNF93 ZNRF2 ZWINT

Column: LSA-2022-01643_TableS1.xlsx-Table_S1A-PLCE1-AS1
Genes (477): AACS ABCA3 ABCB5 ABTB1 ACBD4 ACER2 ACSL5 ADAM19 ADAMTS1 ADAMTS10 ADAMTS13 ADAMTS17 ADAMTSL4 ADRA2A AFF3 AGGF1 AHRR AMIGO1 AMPD2 ANKRD16 ANKRD30B ANKRD49 ANTXR1 ANXA1 AOC2 APOD APOLD1 ARHGAP29 ARHGEF17 ARHGEF4 ARRDC1 ARRDC4 ARSG ASIC4 ASMT ASPHD1 ATOH8 ATXN1 AVPI1 BACH2 BFSP1 BMF BRMS1L BTBD10 BTG1 C12orf60 C19orf12 C1GALT1C1 C1QTNF3 C1orf198 C1orf56 C5orf22 C6orf120 CADM2 CALCOCO1 CALU CAMK2N1 CAMKK1 CAPN5 CASP4 CAV2 CCDC102A CCDC51 CCDC74A CCDC74B CCDC78 CCSER2 CDH2 CDK14 CDK19 CDKN2B CELF2 CELF5 CFAP251 CFAP263 CGREF1 CHL1 CLCN2 CLDN15 CLIP3 CMTM6 COL16A1 COL4A1 CPB2 CPN1 CPNE7 CRADD CREB3L4 CREB5 CRLF1 CRY2 CRYAB CSRP2 CUL7 CXCL16 CXCL8 CYFIP2 DACT1 DBN1 DDOST DESI2 DLG5 DLX2 DMTN DNM1 DOC2A DOCK9 DOK1 DOK5 DPY19L3 DQX1 DRAM1 DUSP4 DUSP6 DYRK4 EDA2R EDEM3 EFNA1 EGR1 EGR2 EHD3 ELFN1 ELFN2 ENOX1 EPAS1 EPB41L4A EPN2 ERV3-1 ETV1 EXTL1 FAM20C FAM227B FAM3C FAM86B1 FAM8A1 FAXC FAXDC2 FBN1 FBXO44 FCGR2A FECH FJX1 FLNA FLNC FLRT2 FNDC4 FOSB FOXC2 FOXO3 FSTL4 FYN GALNT1 GALNT10 GALNT6 GARNL3 GATA2 GATA3 GDF11 GFRA1 GIT2 GJA1 GLB1L GLI2 GLIS2 GLO1 GMNN GNAZ GPR161 GSC GSTM2 GTF2IRD2B H3C6 HAS3 HDAC9 HECTD2 HINFP HLF HMGA2 HOMER1 HOOK3 HOXA1 HOXB9 HSD11B2 HTN1 HTN3 HTR2B HYAL3 ICAM1 ICOSLG IDUA IFT20 IGFBP5 IL17RD IL1RAP IL24 INPP5J IQCH IRS1 ITGA7 ITPR2 JAK3 JDP2 JMY JPH3 JUN KAT2A KBTBD8 KDELR3 KHDRBS3 KHK KIAA1217 KIF1A KIF6 KLF5 KRAS LAMA4 LENG9 LHX4 LHX6 LIPA LMO3 LMTK1 LPAR2 LRP12 LRRC75A LRRC75B MACROD2 MAGEE1 MAGT1 MAK16 MAML3 MAP1B MAP2 MAP3K12 MAP3K2 MAP6D1 MAPK8IP1 MAPKAPK3 MAST1 MAST3 MATN2 MBLAC2 MBNL2 MBTD1 MCAM MEF2C MEX3A MICAL2 MINPP1 MLEC MMACHC MME MMP11 MPG MRAS MRM1 MROH6 MRPS6 MST1 MTMR6 MXD4 MXRA8 MYC MYL5 MYLK3 MYO15B NADSYN1 NANOS1 NAV3 NDN NDRG1 NEK6 NEK7 NETO2 NIFK NKAIN1 NLE1 NLK NMNAT2 NRAS NRCAM NT5E NTN4 NUAK1 NUDT4 NUMBL NUP37 OLFML2A OSBPL5 OSGEPL1 P2RX7 PABPC1 PALD1 PARD3B PARD6B PARP11 PCOLCE PCTP PDGFRL PEA15 PGAM5 PGM5 PGRMC2 PHF10 PHLDA1 PHLDB1 PHTF2 PHYKPL PIGS PIP4K2A PITPNC1 PKIA PLA1A PLAG1 PLAGL2 PLAT PLEKHN1 PLXNA2 PMP2 PNMA2 PODXL POGLUT1 POLR3E POU3F2 PPM1M PPP1CC PRICKLE1 PRKAR1B PRMT5 PROX1 PRPF31 PRRG1 PTCRA PTP4A3 PUS1 PUS7 PXYLP1 PYGB PYROXD2 RAB20 RAB36 RAB3A RAB40B RABEPK RABL2B RAP1B RAP2B RAPGEFL1 RASD2 RASGEF1A RASL11A RASL11B RASSF2 RASSF3 REEP2 RFTN1 RGS10 RHOBTB3 RHPN1 RNF144B RNF166 RNF207 RNFT2 RPP40 SALL2 SAMD15 SAMD5 SCAMP2 SEC14L5 SEC63 SEMA5A SERPINA1 SERPINE2 SFRP1 SFT2D2 SH2D5 SH3TC1 SHC2 SHF SLAIN1 SLC16A6 SLC18B1 SLC1A3 SLC25A43 SLC27A1 SLC27A3 SLC29A3 SLC2A12 SLC33A1 SLC43A2 SLC5A3 SLC6A17 SLC6A6 SLC7A2 SLC9A7 SLFN5 SLMAP SMARCB1 SNAPC1 SOX8 SOX9 SP4 SPAST SPATA6 SPIN2B SPRY1 SPRY4 SPTA1 ST3GAL1 ST8SIA1 STAT6 STON2 SUFU SYBU SYNPO TATDN1 TCP11L2 TEX22 TGM2 THG1L TIMP3 TM7SF2 TMC1 TMC8 TMEM106B TMEM178B TMEM50B TMEM59L TMEM64 TMEM86A TMOD2 TNFRSF12A TNRC6C TOB1 TOR4A TPST1 TRIM46 TRIM51 TRIM62 TRNP1 TRO TRPT1 TSC22D1 TSEN2 TSPAN14 TSSK6 TTC9 TUB TXNDC5 UBIAD1 VAMP1 VASH2 VAV3 WASF1 WDFY1 WDR27 WFDC1 WWC1 WWC3 WWTR1 XXYLT1 YPEL4 ZBTB12 ZBTB47 ZDHHC11 ZDHHC20 ZFHX2 ZFTA ZNF117 ZNF276 ZNF32 ZNF483 ZNF490 ZNF511 ZNF554 ZNF8 ZSCAN16

Column: LSA-2022-01643_TableS1.xlsx-Table_S1A-MAK16
Genes (384): AACS ABCA3 ABCB5 ABTB1 ACBD4 ACER2 ACSL5 ADAM19 ADAMTS1 ADAMTS10 ADAMTS13 ADAMTS17 ADAMTSL4 ADRA2A AFF3 AHRR AMIGO1 AMPD2 ANKRD16 ANKRD30B ANKRD49 ANTXR1 ANXA1 AOC2 APOD APOLD1 ARHGAP29 ARHGEF17 ARHGEF4 ARRDC1 ARRDC4 ARSG ASIC4 ASMT ASPHD1 ATOH8 AVPI1 BACH2 BFSP1 BRMS1L BTBD10 BTG1 C12orf60 C19orf12 C1GALT1C1 C1QTNF3 C1orf56 C6orf120 CADM2 CALCOCO1 CAMK2N1 CAMKK1 CAPN5 CASP4 CCDC102A CCDC51 CCDC74A CCDC74B CCDC78 CDH2 CDK19 CDKN2B CELF5 CFAP251 CFAP263 CGREF1 CHL1 CLCN2 CLDN15 CLIP3 COL16A1 COL4A1 CPB2 CPN1 CPNE7 CREB3L4 CREB5 CRLF1 CRY2 CRYAB CUL7 CXCL16 CXCL8 CYFIP2 DACT1 DBN1 DESI2 DLG5 DLX2 DMTN DNM1 DOC2A DOCK9 DOK1 DOK5 DPY19L3 DQX1 DRAM1 DUSP4 DUSP6 DYRK4 EDA2R EFNA1 EGR2 EHD3 ELFN1 ELFN2 ENOX1 EPAS1 EPB41L4A EPN2 ERV3-1 EXTL1 FAM20C FAM227B FAM86B1 FAM8A1 FAXC FAXDC2 FBN1 FBXO44 FCGR2A FECH FLNA FLNC FNDC4 FOSB FOXC2 FOXO3 FSTL4 GALNT10 GALNT6 GARNL3 GATA2 GATA3 GFRA1 GLI2 GLIS2 GNAZ GSC GSTM2 GTF2IRD2B H3C6 HAS3 HECTD2 HLF HOXA1 HOXB9 HSD11B2 HTN3 HTR2B HYAL3 ICAM1 ICOSLG IDUA IFT20 IGFBP5 IL17RD IL1RAP IL24 INPP5J IQCH ITGA7 ITPR2 JAK3 JDP2 JMY JPH3 JUN KAT2A KBTBD8 KDELR3 KHDRBS3 KHK KIAA1217 KIF1A KIF6 KLF5 KRAS LAMA4 LENG9 LHX4 LHX6 LIPA LMO3 LMTK1 LPAR2 LRRC75A LRRC75B MACROD2 MAGEE1 MAML3 MAP1B MAP2 MAP6D1 MAPK8IP1 MAPKAPK3 MAST1 MAST3 MBLAC2 MICAL2 MINPP1 MMACHC MME MMP11 MPG MRAS MRM1 MROH6 MRPS6 MST1 MTMR6 MXD4 MXRA8 MYL5 MYLK3 MYO15B NADSYN1 NANOS1 NAV3 NDN NDRG1 NETO2 NIFK NKAIN1 NLE1 NLK NMNAT2 NRCAM NT5E NTN4 NUMBL NUP37 OLFML2A OSBPL5 OSGEPL1 PALD1 PARD3B PARD6B PARP11 PCOLCE PCTP PDGFRL PEA15 PGAM5 PGM5 PHF10 PHLDB1 PHYKPL PITPNC1 PKIA PLA1A PLAG1 PLAGL2 PLEKHN1 PMP2 PNMA2 POGLUT1 POU3F2 PPM1M PRICKLE1 PRKAR1B PRMT5 PROX1 PRPF31 PRRG1 PTCRA PTP4A3 PUS1 PUS7 PXYLP1 PYGB PYROXD2 RAB20 RAB36 RAB3A RAB40B RABEPK RABL2B RAPGEFL1 RASD2 RASGEF1A RASL11A RASL11B RASSF2 RASSF3 REEP2 RFTN1 RGS10 RHPN1 RNF166 RNF207 RNFT2 RPP40 SALL2 SAMD15 SAMD5 SEC14L5 SEC63 SEMA5A SERPINA1 SFRP1 SH2D5 SH3TC1 SHC2 SHF SLAIN1 SLC18B1 SLC1A3 SLC25A43 SLC27A3 SLC29A3 SLC2A12 SLC43A2 SLC6A17 SLC6A6 SLC9A7 SLFN5 SNAPC1 SOX8 SOX9 SPATA6 SPIN2B SPRY1 SPTA1 ST8SIA1 STAT6 STON2 SUFU SYBU SYNPO TATDN1 TCP11L2 TEX22 TGM2 THG1L TIMP3 TM7SF2 TMC1 TMC8 TMEM178B TMEM50B TMEM59L TMEM64 TMEM86A TMOD2 TNFRSF12A TOR4A TRIM46 TRIM51 TRIM62 TRNP1 TRO TRPT1 TSEN2 TSPAN14 TSSK6 TTC9 TUB TXNDC5 UBIAD1 VAMP1 VASH2 WASF1 WDR27 WFDC1 WWC1 WWC3 XXYLT1 YPEL4 ZBTB12 ZDHHC11 ZDHHC20 ZFHX2 ZFTA ZNF117 ZNF276 ZNF32 ZNF483 ZNF490 ZNF511 ZNF554 ZNF8 ZSCAN16

Column: LSA-2022-01643_TableS1.xlsx-Table_S1A-IL1RAP
Genes (56): AMPD2 APOLD1 ATOH8 AVPI1 C1QTNF3 CPN1 CRYAB CYFIP2 DACT1 DBN1 DESI2 DLG5 DUSP4 DUSP6 ELFN1 EPAS1 EXTL1 FLNA FLNC HTN3 HTR2B ICAM1 KAT2A KDELR3 LIPA MAPKAPK3 MRAS MTMR6 NDN NDRG1 NETO2 NIFK NLE1 PEA15 PGAM5 PHLDB1 PLAGL2 PRMT5 PRPF31 PTP4A3 PUS7 PYGB RASSF3 RHPN1 SEC63 SFRP1 SLC18B1 SLFN5 STAT6 TATDN1 TGM2 TMEM64 TSPAN14 TUB WFDC1 ZDHHC20

Column: LSA-2022-01643_TableS1.xlsx-Table_S1A-Down_regulated_genes
Genes (574): ABCF1 ABCF3 ABL2 ACBD5 ACP2 ACVR2B ADAMTS10 ADAMTS3 ADM ADSS2 AGO1 AGPAT3 AHCYL2 AJM1 AMMECR1 AMOT AMZ1 ANKRD52 ANKRD9 ANLN ANP32E AP1S3 AP2A1 AP5B1 AP5S1 APBA1 APP AQP11 AREL1 ARHGAP11A ARHGAP11B ARHGAP20 ARHGDIA ARL2 ASF1B ASPM ATAD2 ATF3 ATF6 ATG14 ATG9A ATP7A ATXN7L3 ATXN7L3B AURKB AVL9 B3GALT4 B3GNT4 B4GALNT1 B4GALT1 BCL2L12 BCL2L2 BCR BIK BIRC5 BLM BRCA2 BRIP1 BRME1 BTRC BUB1 BZW1 C18orf54 C21orf58 C2orf69 C2orf72 C6orf136 CARD10 CARMIL1 CBX4 CBX6 CC2D1B CCDC15 CCDC150 CCDC18 CCDC80 CCND1 CCND3 CCNE1 CCNE2 CCNF CCNYL1 CD36 CDC25A CDC45 CDC6 CDCA4 CDCA5 CDK1 CDK17 CDKN2C CDKN2D CDS2 CENPA CENPE CENPF CENPI CENPK CENPQ CENPW CEP128 CEP55 CEP72 CERK CHAF1A CHD7 CHEK1 CHIC1 CHORDC1 CHPT1 CHRM1 CHSY3 CHTF18 CHUK CIP2A CIT CKAP2L CLCN3 CLCN5 CLDN12 CLIP4 CLSPN CNIH2 CNOT11 CNOT6L CNTNAP1 COMTD1 COP1 COX17 CPEB2 CPLX1 CPNE5 CTH CYB561A3 DBNDD2 DCP2 DDHD2 DDIAS DENND6A DEPDC1B DGKI DIAPH3 DICER1 DIXDC1 DLGAP5 DNA2 DNAJB4 DNAJC5 DNAJC9 DSCC1 DSN1 DSTYK DTL DVL1 DYNC1I1 DYNLL2 E2F1 E2F2 E2F7 E2F8 EEPD1 EFR3A EGLN3 EIF5B EMC6 EMP1 ENTREP1 ENTREP3 EPM2A ERCC6L ESCO2 ETS1 EXO1 EZH2 F8A2 FAM111A FANCA FANCB FANCD2 FANCI FANCM FASN FBXO10 FBXO43 FBXW7 FEN1 FGD6 FGFR1 FIBCD1 FIGNL1 FIRRM FOXD2 FOXK1 FREM2 FURIN FXYD6 G2E3 GABARAPL1 GAGE13 GAGE2E GALNT7 GAREM1 GATA6 GCA GCLM GDPD5 GEN1 GFPT1 GINS1 GINS2 GLI1 GNG5B GPR157 GPR27 GPRIN3 GPSM3 GRIK2 GSAP GTSE1 GUCD1 GXYLT2 H1-2 H2AX HASPIN HELLS HES4 HIGD1A HIPK2 HIVEP1 HJURP HMMR HOXD1 HROB HSPA1A ICA1L ICMT IFI44 IGF2R IL17D IMMP1L INCENP INIP INTS5 IPPK IQGAP1 IRX3 JARID2 KATNAL1 KBTBD4 KCNJ2 KCNK2 KIF11 KIF15 KIF18B KIF1C KIF20B KIF21A KIF23 KIF24 KIF3B KIF5B KIFC1 KITLG KLHDC8B KLHL15 KNTC1 KPNA5 LACC1 LATS1 LIMS1 LIMS3 LIPH LMNB1 LPXN LRCH4 LRP2 LRRK2 LSM11 LYPLA2 LZTS1 MACF1 MAD2L1 MAFK MAMSTR MAP3K3 MAP4K2 MAPK8 MAPK8IP2 MAST4 MASTL MATCAP2 MCM10 MCM5 MCU MDN1 MEIS1 MFAP3L MFSD1 MFSD12 MFSD2A MFSD6 MIA2 MIB1 MICA MICB MMD MMS22L MORF4L1 MOV10 MREG MRPL20 MTBP MTCP1 MTMR10 MTMR8 MXRA8 MYB MYBL1 MYO18A N4BP1 NACC2 NAE1 NAV1 NCALD NCAPG NCAPG2 NCAPH NCS1 NDUFAF4 NECAP1 NECTIN1 NICOL1 NKX1-2 NLRX1 NMD3 NOTCH2 NR5A2 NRBP1 NT5DC3 NUF2 NUP50 NUSAP1 OIP5 ONECUT2 ORC6 OSGIN1 OSTM1 OTOGL P2RY1 PAFAH1B2 PAFAH2 PAM PANX1 PARD6G PARPBP PCDH10 PCDHB15 PDE3A PDE3B PERP PHACTR2 PIF1 PIGB PIP4K2C PIP4P1 PIP4P2 PISD PKMYT1 PLA2G15 PLBD2 PLEKHB2 PLK4 PLS1 PNPLA6 POLA2 POLD3 POLQ PON2 POPDC1 PPM1D PPM1E PPP1R11 PRIM1 PRIM2 PRKACA PROM1 PRPSAP1 PRR11 PRRC2C PSAT1 PSMB10 PTPDC1 PYM1 RAB12 RAD51 RAD54L RAPGEF1 RARS1 RASA2 RASEF RASSF5 RASSF8 RBL1 RCE1 RELT REXO1 RGMA RGS9BP RHOU RIF1 RIMKLB RMI1 RND3 RNF168 RNGTT RPRD1B RRAGD RRM1 RRM2 RTKN2 RTN4 RUNDC3A SASS6 SCML1 SCOC SEMA3C SESN3 SETBP1 SETD3 SFXN1 SGK3 SGO2 SHCBP1 SKA1 SLC11A2 SLC15A4 SLC17A5 SLC19A2 SLC20A2 SLC25A22 SLC2A14 SLC2A3 SLC33A2 SLC35A4 SLC38A7 SLC39A8 SLC3A2 SLC4A4 SLC7A11 SLC7A5 SLC9A1 SLC9A6 SLC9A8 SLF1 SMC2 SMC4 SMC5 SMIM13 SMPD1 SMURF2 SNX16 SOX6 SPAG7 SPARC SPC24 SPC25 SPDL1 SPRED1 SPRY3 SPRYD3 SRXN1 STIL STK35 STX11 SVIP SYNRG SYP SYT1 SYTL4 TACC1 TAF15 TARBP2 TBC1D13 TCF19 TES TFAP2E TGIF2 THSD1 THSD4 THUMPD1 TLK1 TLR1 TMCC2 TMEM106A TMEM109 TMEM143 TMEM160 TMEM161B TMEM198 TMEM245 TMEM250 TMEM255A TMEM268 TMEM45A TMEM47 TMUB1 TNFAIP3 TNFAIP6 TNFSF9 TONSL TPM3 TPRG1L TRIM36 TTC32 TTK TTLL7 TUBGCP3 TVP23B UBAC1 UBE2E1 UBE4B UBTD1 UHMK1 UHRF1 UNC80 UNKL USP12 USP25 USP54 VAMP8 VPS4A VPS9D1 VTI1B VWCE WASHC4 WDR62 WDR76 WDTC1 WEE1 WIPI2 WWP1 XRCC2 YEATS4 YIF1B YRDC YWHAH ZBED6 ZBTB45 ZDHHC12 ZDHHC14 ZFAND6 ZFP28 ZGRF1 ZNF112 ZNF134 ZNF222 ZNF256 ZNF331 ZNF443 ZNF492 ZNF503 ZNF519 ZNF551 ZNF571 ZNF622 ZNF695 ZNF726 ZNF730 ZNF732 ZNF780B ZNF850 ZNF93 ZNRF2 ZWINT

Column: LSA-2022-01643_TableS1.xlsx-Table_S1A-Up_regulated_genes
Genes (664): AACS ABCB5 ABCD2 ABRAXAS1 ABTB1 ACBD4 ACER2 ACVR1C ADAM19 ADAMTS10 ADAMTS13 ADAMTS17 ADAMTSL4 ADM5 AFF3 AGAP2 AGGF1 AHRR ALS2CL AMDHD1 AMIGO1 AMPD2 AMT ANGPTL6 ANKRD16 ANKRD49 ANTXR1 AOC2 APOD APOLD1 ARHGAP22 ARHGAP23 ARHGDIG ARHGEF17 ARHGEF4 ARNT2 ARRDC1 ARRDC4 ARSG ASAH2B ASGR1 ASIC3 ASIC4 ASMT ASPHD1 ASPHD2 ATF2 ATOH8 ATXN1 ATXN10 AVPI1 B3GAT1 B4GALNT3 B4GALT6 BACH2 BAIAP3 BEX2 BFSP1 BMF BNC2 BOC BRD3OS BRMS1L BTBD10 BTBD19 BTG1 C12orf60 C16orf86 C19orf12 C1GALT1C1 C1QTNF3 C1orf198 C1orf56 C20orf204 C22orf23 C2orf81 C5orf22 C6orf120 CABP1 CACNB4 CADM2 CALCOCO1 CALU CAMK2N1 CAMKK1 CAPN5 CAPS CARMIL3 CASP4 CAV2 CBX1 CCDC102A CCDC110 CCDC146 CCDC157 CCDC24 CCDC40 CCDC51 CCDC74A CCDC74B CCDC78 CCSER2 CDC42BPG CDK14 CDK19 CDK8 CDKN2B CELF2 CELF5 CEMIP2 CES3 CFAP263 CFAP65 CGREF1 CHL1 CLBA1 CLCN2 CLDN15 CLHC1 CLIP3 CNIH3 CNTF CNTN4 COL14A1 COL16A1 COL4A1 COL5A3 COQ8A CPB2 CPN1 CPNE7 CPT1B CRADD CREB3L4 CREB5 CRLF1 CRY2 CRYAB CSKMT CSRP2 CUL7 CXCL16 CYB5R2 CYFIP2 CYP27B1 DACT3 DALRD3 DBN1 DDOST DENND11 DENND2D DENND6B DEPP1 DESI2 DGKI DHFR2 DHODH DLG4 DLG5 DLX2 DLX4 DMTN DNAJB5 DNM1 DOC2A DOCK9 DOK1 DOK5 DOK6 DPY19L3 DQX1 DUSP4 DUSP6 DYRK4 ECE2 EDA2R EDEM3 EEF1AKMT1 EFEMP2 EFNA1 EGFL8 EGR2 EHD3 ELFN2 EMILIN1 ENOX1 ENTR1 EPAS1 EPB41L4A EPN2 ERO1B ERV3-1 ETV1 EXTL1 F2RL1 FAM180B FAM20C FAM227B FAM241A FAM53A FAM86B1 FAM86B2 FAM8A1 FAM90A1 FAS FAXC FAXDC2 FBLN2 FBN1 FBXO44 FCRLB FECH FFAR3 FJX1 FLNC FNDC4 FOXO3 FOXO3B FRAT1 FSTL1 FYN GAB3 GABRA5 GALNT10 GALNT14 GALNT6 GARNL3 GATA2 GATM GDF11 GFRA1 GIT2 GJA1 GLB1L GLB1L2 GLI2 GLIPR2 GLIS2 GNAZ GNG10 GNG5 GON7 GPR155 GPR161 GPR75-ASB3 GRB14 GRIN2A GSC GSDME GSTM2 GTF2IRD2B H2BC15 H3C6 HAUS7 HDAC10 HDAC9 HECTD2 HEXD HEXIM2 HINFP HLA-DOA HLA-DRB5 HLF HMGA2 HOOK3 HOXA1 HOXB9 HR HSD11B2 HSPA6 HSPB2 HTN1 HTN3 HYAL3 ICAM1 IDNK IDUA IFITM1 IFT20 IGFBP4 IGFBP5 IL17RD IL18BP INAFM2 INKA1 INPP5J IQCH IRS1 ITGA7 ITGAX ITIH5 ITLN2 ITPR2 ITPR3 JAK3 JMJD7-PLA2G4B JMY JPH3 KANK3 KAT2A KCNH3 KCNIP2 KCNMB4 KDELR3 KHDRBS3 KHK KIAA1217 KIF1A KIF26B KIF6 KLHL20 KLHL8 KRAS KRT23 KYAT1 LAMA4 LBH LENG9 LHFPL6 LHX6 LIPA LMNTD2 LMO2 LMO3 LMTK1 LOXL2 LOXL3 LPAR2 LPXN LRGUK LRP12 LRRC27 LRRC75B LRRC8E LTB4R LY6G5B LYRM1 MAFB MAGEE1 MAK16 MAML3 MAP2 MAP3K12 MAP3K2 MAP6D1 MAPK15 MAPK8IP1 MAPKAPK3 MAST1 MAST3 MATN2 MBLAC2 MBNL2 MBTD1 MCAM MCOLN2 MDGA1 MDP1 MED8 MEF2C MEGF6 METTL27 MEX3A MGLL MIA MLEC MMACHC MME MMP11 MPG MRAS MRM1 MROH6 MRPS14 MRPS6 MST1 MSX1 MXD4 MXRA8 MYC MYH3 MYL5 MYLK3 MYO15B NACA2 NADSYN1 NANOS1 NCKAP5 NDRG1 NEK6 NEK7 NETO2 NHLRC4 NIFK NKAIN1 NLE1 NLK NLRP1 NMNAT2 NPDC1 NR1D2 NRAP NRCAM NRL NT5E NTN4 NTRK1 NUAK1 NUDT18 NUDT4 NUMBL NUP37 OAS1 ODAD4 OLFML2A OSBPL5 OSBPL7 OSGEPL1 OXTR P2RX7 P2RY11 PABPC1 PABPC3 PALD1 PALM2AKAP2 PARD3B PARD6B PARP11 PCOLCE PCTP PDGFRA PDGFRL PDZD7 PEA15 PEX11G PGAM5 PGRMC2 PHF10 PHLDA1 PHLDB1 PHTF2 PHYKPL PIGS PIGZ PIK3R5 PIK3R6 PIP4K2A PITPNC1 PKIA PLA1A PLAG1 PLAGL2 PLAT PLCL1 PLEKHN1 PLIN4 PLXNA2 PMEPA1 PNMA2 PNMA6A PODXL POGLUT1 POLR3E POU4F1 PPM1J PPM1M PPM1N PPP1R13L PRKAR1B PRMT5 PROX1 PRPF31 PRR16 PRRG1 PSCA PSMB8 PTCRA PTGES PTK2B PTP4A3 PUM3 PUS1 PUS7 PXK PXYLP1 PYGB RAB20 RAB3A RAB40B RABEPK RABL2B RAP2B RAPGEF4 RAPGEFL1 RASGEF1A RASGRF1 RASSF2 RASSF3 RASSF4 RDH14 REEP2 RERG RGCC RGS10 RGS7 RHOBTB3 RHPN1 RIBC1 RINL RIPK2 RNASET2 RND3 RNF166 RNF207 RNF208 RNF215 RNFT2 RPS6KL1 RSKR RTL5 RTL9 RUNDC3A RUNX2 SALL2 SCAMP2 SCN4A SCNN1D SEC14L5 SEC22C SEC63 SELPLG SEMA5A SERPINA1 SERPINE2 SFRP1 SFT2D2 SH2D5 SH3TC1 SHC2 SHF SHFL SLAIN1 SLC12A5 SLC18B1 SLC25A43 SLC27A1 SLC27A3 SLC29A3 SLC2A12 SLC33A1 SLC43A2 SLC5A3 SLC66A3 SLC6A6 SLC9A7 SLC9A9 SLFN5 SLMAP SLX1B SMARCB1 SMTNL2 SNAPC1 SNCB SOX8 SOX9 SP4 SPAST SPATA6 SPIN2A SPIN2B SPRY1 SPRY4 SRGAP3 SRPX2 SSB SSC4D ST3GAL1 ST8SIA1 STARD4 STAT6 STATH SUFU SULT1A4 SYNPO TATDN1 TBX19 TCEAL9 TCP11L2 TEX22 TFAP2C TGM2 THG1L TIMP3 TLL2 TM7SF2 TMC1 TMC8 TMED3 TMEM182 TMEM266 TMEM50B TMEM59L TMEM63C TMEM81 TMEM86A TMIE TMOD2 TNFSF4 TNRC6C TOB1 TPST1 TRIM46 TRIM51 TRIM62 TRNP1 TRO TRPT1 TSC22D1 TSEN2 TSNAX TSPAN14 TSPAN7 TSSK6 TTLL1 TUB TXLNG TXNDC5 UBALD2 UBE2L5 UBIAD1 UNC5B USP43 VASH2 VAV3 WASF1 WASHC3 WDR27 WFDC1 WWC1 WWC3 WWTR1 XXYLT1 ZBTB12 ZBTB47 ZBTB8B ZCWPW1 ZDHHC11 ZFHX2 ZFTA ZHX2 ZNF117 ZNF221 ZNF276 ZNF32 ZNF483 ZNF490 ZNF511 ZNF546 ZNF554 ZNF653 ZNF8 ZNF883 ZNG1F ZSCAN16

Column: LSA-2022-01643_TableS1.xlsx-Table_S1B-Unnamed_2
Genes (27): ATP1A3 CA12 CCDC68 CD5L CHL1 CNTN3 CYSLTR2 DCSTAMP GZMK HTR2B IFI27 KYNU LAG3 LTF MPPED2 MYEOV PCDH20 PCDHA13 PDE3A PPP2R2B SLC25A27 SSX5 STXBP5L VGF ZNF391 ZNF667 ZNF883

Column: LSA-2022-01643_TableS1.xlsx-Table_S1B-Unnamed_8
Genes (30): ADAM11 ADGRB1 AMN C1orf116 CAMK1G CDH4 CNTN3 COL9A3 DYSF FAP GSG1L HAS2 HPGD KYNU MEGF10 MYO7B NECAB2 NPAS1 NXPH4 PALMD PGCKA1 SLC3A1 SPP1 SSUH2 SSX5 SUSD2 VTN ZNF415 ZNF667 ZNF835

Column: LSA-2022-01643_TableS1.xlsx-Table_S1B-Unnamed_11
Genes (28): CCN5 CHL1 CNTN3 COL22A1 CXCL13 CXCL9 DCSTAMP ERVFRD-1 GAD1 GATA4 GBP1 GBP5 GSTA3 HPGD IDO1 JAKMIP1 KCNV2 KLK13 MPZ MSC MYO7B PGCKA1 RIMS2 ROPN1 SH2D1A SSUH2 TIGIT UBD

Column: LSA-2022-01643_TableS1.xlsx-Table_S1B-Unnamed_16
Genes (28): ADAMTS2 C1orf116 CHAC1 CHL1 CLXN CNTN3 COL9A3 GABRA5 GABRP HOXB7 HTR2B ITIH6 KCNN1 KCNQ2 KLK13 LYVE1 MAL2 MROH7 NPTX1 PLAAT1 PLN PPARGC1A PRAME RHCG SLCO5A1 TMEM200B VGF ZDHHC15

Column: LSA-2022-01643_TableS1.xlsx-Table_S1B-Unnamed_19
Genes (27): ACOX2 ARX CA12 CHADL DLL3 ERVFRD-1 FAM178B GAD2 GFRA3 HTR2B KCNQ2 LAG3 MAG MAL2 MYEOV MYO7B MYOM1 PCDHA10 PCDHB15 PLN RIMS2 SCIN SPATA31A1 SSX5 UBD VGF ZNF560

Column: LSA-2022-01643_TableS1.xlsx-Table_S1B-Unnamed_22
Genes (29): ALK BCHE CCN5 CDH1 CLDN15 CLXN COCH CRIP1 DCT DLL3 GJC2 HAS2 HCN2 HIF3A HPGD KLK13 MYO7B NECAB2 OLIG1 PALMD PCDH20 PGCKA1 PLN PTGER1 ROPN1 SCIN SNAP25 TMC8 VTN

Column: LSA-2022-01643_TableS1.xlsx-Table_S1B-Unnamed_25
Genes (27): ARC CD5L CHL1 CMTM5 CNTN3 COL22A1 CTF1 DCSTAMP EFS ERVFRD-1 FAM163A GATA4 GBP1 HPGD HTR2B ISM1 MLIP MSC MYEOV RIMS2 S100A4 SLCO5A1 SSUH2 ST8SIA2 VGF YJEFN3 ZNF835

Column: LSA-2022-01643_TableS4.xlsx-Figures-Unnamed_0
Genes (42): AMOT ANLN ARL2 AVPI1 CARD10 CAV2 CCND3 CDC25A CHIC1 CHPT1 CRADD CREB5 CSRP2 DEPP1 DNAJB4 DUSP6 DYNC1I1 ITGA7 KLHDC8B MAML3 MAP2 MMP11 MYB MYO15B NRBP1 NT5E P2RX7 PTCRA PYGB RAB17 RASGEF1A RGCC RTN4 SFRP1 SLC18B1 SLC2A3 SMPD1 SOX9 SPRYD3 TACC1 TGM2 WEE1

Column: LSA-2022-01643_TableS3.xlsx-qPCR_Primers-qPCR_Primers_A1_C40
Genes (42): AMOT ANLN ARL2 AVPI1 CARD10 CAV2 CCND1 CCND3 CDC25A CHIC1 CHPT1 CRADD CREB5 DEPP1 DNAJB4 DUSP6 DYNC1I1 GAPDH ITGA7 KLHDC8B MAML3 MAP2 MMP11 MYB MYO15B OTOGL P2RX7 PTCRA RASGEF1A RGCC RTN4 SERPINE2 SFRP1 SLC18B1 SLC2A3 SMPD1 SOX9 SPRYD3 TACC1 TGM2 WEE1 YAP1
